Paper: PMC3193807
Source: Rummagene, which extracts columns of genes from supplementary tables. Genes are given as human symbols even where the study used another organism, and not in the table's order.

Column: 1755-8794-4-66.nxml--symbol
Caption: error rate in the prediction profile was found at delta thresholds of 4.9-5.1 (Figure **2**)  Comparison of the prediction profile with LIMMA analysisACANNFE2L3COL9A1SCRG1ID3ITIH5LMGC34761COL2A1LYRM1MATN4POPDC3UNQ830COL11A2C11ORF41COL9A3LOC652881PPP2R2BMAN2A1DLX5C14ORF78UNQ1940ALPL
Genes (18): DLX5 COL11A2 MATN4 SCRG1 COL2A1 ITIH6 COL9A3 ALPL POPDC3 PPP2R2B ACAN FAM180A SNORC NFE2L3 MAN2A1 ID3 COL9A1 LYRM1
